Paper: PMC10968160
Source: Rummagene, which extracts columns of genes from supplementary tables. Genes are given as human symbols even where the study used another organism, and not in the table's order.

Column: biomedicines-12-00693.nxml-Table_2-Human_Orthologue
Genes (8): BAG3 JAG2 JUP MYH6 MYH7 MYL4 PLCG1 VCL
